Source: Rummagene, which extracts columns of genes from supplementary tables. Genes are given as human symbols even where the study used another organism, and not in the table's order.

Genes (22): HSPA5, HSPB1, TFRC, SLC1A5, FANCD2, SAT1, LPCAT3, CDKN1A, ALOX15, CISD1, GLS2, ACSL4, NFE2L2, SLC7A1, MT1G, NCOA4, EMC2, ATP5MC3, RPL8, CARS1, GPX4, DPP4
Column: 12672_2025_Article_3492.nxml-Table_1-KIF14_vs

Paper: PMC12484527
